Paper: PMC12663635 (part 2 of 2)
Gene lists read by software from the paper's tables and supplementary files (Rummagene). Names were converted to human gene symbols, whatever the organism studied; row order is not kept.

Column: mmc2.xlsx-Table_3_established_proteins-Known_PC1_PC2_interactors_atypical_ADPKD_renal_cystic_disease_modifiers_and_proteins_associated_with_PKD
Genes (25): EXOC4, ALG5, SRC, INF2, EXOC3, EXOC2, TSG101, NNT, TBL2, STRADA, DNAJB11, CASK, SEC63, DLG1, PACSIN2, PKD2, ARL13B, PTK2, YES1, FLOT2, ITPR3, GNAI2, STIM1, TULP3, GPRC5A

Column: mmc2.xlsx-Table_5b_hLGDB_genes-Data_source_The_Human_Lysosome_Gene_Database_http_lysosome_unipg_it
Genes (433): PPT1, ABCA5, GDAP2, GNPTAB, GRN, NAAA, VAMP4, ATP6AP1, NPC1, GOT1, SIDT2, IL4I1, PPT2, DNASE2, SLC30A2, ZNRF2, PLA2G4E, SLC2A8, DNAJC5, NAPG, OCA2, OSTM1, GPC3, PLOD1, CHIT1, SUMF1, VPS36, RRAGB, USP4, ABCC10, TRIM23, IGF2R, DNM2, SLC11A1, CLU, CTSC, HLA-DRB4, GNAI3, LGMN, ATP6V0A2, CAT, TMEM63A, PSAPL1, SCPEP1, CREG1, LAPTM4B, EGF, ANXA11, CTSB, DRAM1, AHNAK, ECE1, CHID1, HGSNAT, CTSE, VAMP7, MARCHF1, AP1S1, AZU1, TXNDC5, DAGLB, GLA, TRIP10, AQP2, HYAL2, ARSG, PCYOX1, LRBA, NBR1, ATP6V1B2, HYAL3, AP3M1, GALC, MEAK7, PIP4P2, VPS4B, SLC15A4, GUSB, ATP6V1H, ENPP1, ATP6V0A1, MYL11, SLC36A1, AP1B1, LIPA, ABCA3, COA7, CST3, TCIRG1, GNB4, ATP6V1B1, GGA1, VPS35, VPS33A, PCSK9, GPR137B, SMCR8, ATP6V1C1, STXBP2, ATP6V0D2, PNPLA7, CD68, FGFR3, RRAGC, AP3D1, ATP6V0B, RUBCN, LAPTM4A, NSF, KCNE1, RILP, TPCN2, TSPAN8, P2RY2, STARD3, RAB14, ARRB1, MPO, RNF152, RRAGA, HLA-DMA, ATP6V0C, HLA-DRB1, MCOLN3, EVA1A, CCKAR, HYAL1, ATP6V0D1, HLA-DQB2, EPDR1, ARL8B, NAGLU, SPG11, HPS4, MTOR, DNAJC6, CD164, PSEN2, PLA2G15, VASN, STX7, MANBA, ARL8A, RAMP3, BCL10, ATP6V1G1, SNAP23, VPS33B, NPC2, TPP1, HPS1, HPSE, BTD, RNASET2, SLC48A1, MCOLN1, LHCGR, ACP3, NAGA, MAN2B1, HEXA, SMPD1, VMA22, LAMP3, LAMTOR1, AP3B2, UVRAG, USP6, AP3S2, PLD3, DNASE1, DPP7, HLA-DRB5, UNC13D, RAB5C, LRP1, M6PR, MMD, ZNRF1, DOC2A, FUCA2, ANPEP, CTSZ, SERINC2, TMEM74, MIOS, SLC37A3, SGSH, GPLD1, MARCHF8, ADA, HEXB, CPVL, RAB9A, PRCP, RAMP2, LMBRD1, LAMP2, SCARB2, VMA21, LDLR, SFTPD, SFTPB, PLEKHF1, AP1S2, TMEM9, ATP6V1C2, NAGPA, PLBD2, TLR9, FNBP1, NPPA, STS, CD63, RAB7A, CD1D, CD1E, PLBD1, TOM1L1, MARCHF9, CPQ, VPS41, AP1M2, AP4S1, ASS1, SNX16, USP5, MARCHF3, CTSL, RAB27A, HLA-DRB3, PRF1, CTSG, SLC29A3, WDR11, CCZ1, LNPEP, SLC17A5, GPR137, DEPDC5, ATP6V1E1, CTSV, ABCA2, ADAM8, HLA-DPB1, RNF13, CTSK, HLA-DQA2, LRP2, MFSD1, STX3, PLD1, ABCB9, ARF1, MCOLN2, SLC12A4, CD74, GLMP, CTSA, CLCN7, TM9SF1, TYR, VPS16, VPS18, AP4B1, SPNS1, SIAE, ATP6V1A, GNS, CYB561A3, HLA-DOB, HLA-DOA, RDH14, SPPL2A, GALNS, GNB2, TMEM175, MARCHF2, ACP5, MFSD12, CLTC, GNPTG, RMC1, AP3B1, ASAH1, AP1M1, TMBIM1, IDS, SLC44A2, ANKRD27, DPP4, ANKFY1, CUBN, ARSB, TMEM97, IDUA, CXCR2, ATP6V1F, AP5Z1, UNC93B1, CTSS, NAPSA, SLC15A3, WDR41, VPS11, ENPEP, DNAJC13, FLOT2, AP4M1, NEU4, RPTOR, GM2A, ATP6V1D, ATP6V0A4, AGA, CTSF, DNASE2B, PGAP6, GJA1, TMEM192, AP1G1, AP4E1, WDR48, SH3GL2, GNB1, SLC11A2, PLA2G4F, PON2, MFSD8, RAB2A, ADRB2, ATP11A, FUCA1, TIAL1, NEU1, CTSD, COL6A1, SORT1, DRAM2, CP, MAN2B2, HLA-DQA1, ELANE, P2RX4, AP3S1, SRGN, PTGDS, RRAGD, CTNS, GNAQ, GNAI2, RNASE2, SLC35F6, ACP2, NCSTN, LITAF, UBA52, PSAP, CLN5, GNA11, CLTA, ARSD, STARD3NL, PRTN3, IFI30, ATP13A2, SPHK2, GABARAP, PSEN1, CTBS, SMPDL3A, RNASE6, PEBP4, RAB7B, GGA2, ZFYVE26, NAPA, LAMTOR2, HSPA8, CTSW, ARSA, AP3M2, MYO7A, ALDOB, HLA-DQB1, PIP4P1, CST7, AP1S3, TSPAN1, ADA2, ENTPD4, CTSH, RNASE1, TLR7, FLOT1, ATP11C, ITM2C, PI4K2A, TPCN1, HLA-DPA1, CCZ1B, SLC2A13, CLN3, MON1B, PRDX6, GGH, GC, SLC26A11, BLOC1S1, GAA, GGA3, GPR143, LAPTM5, CLTCL1, GNAI1, SMPD4, CD1B, CTSO, GBA1, LAMP1, CLCN6, VPS39, TMEM92, TLR3, HLA-DRA, CLCN5, KCNE2, SCARB1, SPACA3, HLA-DMB, CLTB, TMEM127, GLB1

Column: mmc2.xlsx-Table_7b_PC_mito_proteins-Unnamed_2
Genes (116): ATAD3B, MRPS28, PRXL2A, PCK2, RMND1, ECH1, ACOT9, ATP5PF, TOMM7, BID, IDH2, DHRS7B, NUDT19, PRDX6, COX5B, IDE, SYNJ2BP, PICK1, FIS1, MTHFD1L, SLC30A9, SPTLC2, CLPP, STX17, TMEM14C, MRPL40, GOLPH3, SLC25A19, DLST, NDUFV1, STOM, PARK7, AGK, NDUFA9, PTPMT1, HADHA, ATAD3A, TRMT10C, ECI1, UQCRQ, IDH3B, HADHB, TMEM205, DBT, CYB5R3, RDH14, SLC25A4, NNT, SLC25A21, ACAD9, SLC25A24, HSD17B4, DCAKD, NDUFA12, PTRH2, TIMM8A, IDH3A, ACADVL, NDUFAF4, SLC25A40, SSBP1, MRPL55, NDUFAF2, ABCB7, CLPX, GSTK1, MSRB2, TRMT2B, TIMM13, MRPL48, DHTKD1, CYCS, SDHB, LRPPRC, MICOS13, MTCH2, ALDH3A2, DARS2, FUNDC1, GLRX5, YBEY, COX4I1, ABCB10, COA3, RARS2, ECSIT, OSBPL1A, BLOC1S1, CHCHD1, OXR1, OPA1, PRDX5, NLRX1, GPD2, LETM1, NDUFS8, MTX1, NDUFS1, CYC1, UQCR11, FKBP8, CYB5B, PAM16, VWA8, MRPL46, DHX30, CISD1, RMDN3, MRPL12, SCP2, ATP5PO, VPS13D, NDUFA8, DCXR, ATP5PB, PDHX

Column: mmc2.xlsx-Table_7b_PC_mito_proteins-Unnamed_14
Genes (106): PICK1, TRMT10C, CYC1, IDH3A, MTHFD1L, MTX1, OPA1, CYCS, GLRX5, GSTK1, SDHB, CYB5R3, NNT, SYNJ2BP, ATP5PO, ACOT9, SLC25A40, DHTKD1, SCP2, MRPL12, LRPPRC, MSRB2, SLC25A19, ABCB10, NDUFAF4, BID, NUDT19, NDUFA8, GPD2, SLC25A4, TIMM8A, FUNDC1, ATP5PF, MRPS28, DCAKD, HADHA, RARS2, GOLPH3, DBT, NDUFA9, RMDN3, UQCR11, STX17, MICOS13, ACADVL, CLPX, ECSIT, LETM1, STOM, CISD1, CYB5B, MRPL55, PARK7, ABCB7, VWA8, TRMT2B, SPTLC2, CHCHD1, NDUFV1, MRPL46, NDUFA12, PTRH2, NDUFAF2, ACAD9, PRDX5, HADHB, MRPL48, DARS2, SLC25A21, TOMM7, ATP5PB, COA3, SLC30A9, IDH2, DHRS7B, COX4I1, ATAD3A, NLRX1, FKBP8, RMND1, DHX30, PDHX, OSBPL1A, YBEY, CLPP, MRPL40, DLST, PRXL2A, ALDH3A2, ATAD3B, VPS13D, OXR1, DCXR, IDH3B, TMEM205, BLOC1S1, ECI1, IDE, TIMM13, RDH14, NDUFS8, PRDX6, UQCRQ, HSD17B4, COX5B, FIS1

Column: mmc2.xlsx-Table_7c_human_MitoCarta3_0-Unnamed_2
Genes (1133): SLC25A40, SDHAF1, OXCT2, NLRX1, TIMM9, NDUFA1, LETMD1, ABAT, OPA1, COQ2, PITRM1, MGARP, FIS1, MTG2, ARG2, MRPS18B, GCAT, CHCHD3, SLC25A43, METTL17, ACO2, IDH3A, MDH2, XPNPEP3, MRPL23, PGAM5, SCO1, RECQL4, ASPNAT, CHCHD2, AKAP1, PHYH, SLC25A18, POLG2, CYP11A1, COX5B, ALDH3A2, NOA1, NUBPL, NDUFB6, MPV17L2, METTL5, PTGR3, MRPS30, CHCHD6, QRSL1, NDUFA2, GRSF1, CHCHD5, CBR3, SLC25A51, SDHAF4, MTERF2, MAOA, MT-ND6, FHIT, FDX2, COX5A, FTH1, FUNDC2, FARS2, MRPS31, RHOT1, TFB1M, BCL2L1, BCAT2, MRPL18, ARMC10, COX19, OMA1, MT-CO3, POLG, NBR1, GATB, MRPS18C, EXOG, NIT1, HMGCS2, GLDC, OGDHL, PRDX3, COA3, IDH3B, FBXL4, NDUFA3, HEMK1, TRMT61B, COX8A, MTARC2, NIT2, D2HGDH, FKBP10, AFG3L2, RMDN3, MRPL38, PRORP, YME1L1, UQCRB, LONP1, UQCRFS1, CASP8, MRPS18A, FECH, MIX23, DNAJC4, C15orf61, NDUFS4, PNPLA8, MIEF1, TTC19, OSBPL1A, TIMM29, SDHB, MRPL43, HSPD1, CLPX, FOXRED1, ALDH5A1, PNPO, SLC25A5, PXMP4, BLOC1S1, ATP5MJ, SPRYD4, UQCRH, SLC25A28, NDUFA7, ACAA2, NDUFAF8, PNPT1, COX4I2, HDHD5, POLQ, MRPL20, SERHL2, ETFDH, MRPS10, NUDT13, MMADHC, EHHADH, TIMMDC1, MRPS12, CLPB, NDUFA12, DNLZ, MTFP1, CRAT, NOCT, SELENOO, COQ4, SOD1, ALDH1L1, SLC25A45, TARS2, COX16, MTRFR, OGDH, CCDC90B, PDP1, TK2, FKBP8, NME3, NT5M, METTL4, NDUFV1, MRPL24, MRPS2, WARS2, POLRMT, COX18, PCCB, NDUFA5, BCL2L2, METAP1D, MSRA, FASTK, COX6C, YARS2, NUDT9, CYB5R3, DNAJC30, UQCC3, MRPS22, FUNDC1, RMND1, ATP5F1B, SDHC, PHB1, ACSM2A, RAB5IF, NARS2, BCKDHB, COA7, ECHDC1, ABCB8, GTPBP3, HSPA9, FMC1, NDUFS3, COX6A1, NADK2, MRPS15, AUH, SPATA20, CS, NT5DC2, TRMT10C, MTG1, MRPL33, SFXN3, TRIAP1, AIFM2, PLPBP, DTYMK, HTD2, IMMP1L, TIMM22, MTRF1, NDUFS2, GPT2, MIEF2, PRODH, YRDC, PARK7, SFXN5, BOLA3, COQ8A, IARS2, ATAD3B, ATP5MC1, AGXT, OXNAD1, HIGD1A, RFK, ACOT13, PDE2A, ACAD8, SLC25A23, MICU2, MRPL51, NDUFB7, MARS2, MT-CYB, ETHE1, FASTKD4, HIGD2A, C8orf82, CHCHD10, RPIA, CKMT1B, MIGA1, MRPS5, TSTD1, SPHK2, PET100, ATP5PB, ADCK5, PIGBOS1, AKR1B10, AIFM3, FPGS, ACADL, MRPL53, MRPS9, TOP3A, PET117, GSTK1, TRMT2B, SLC25A30, METTL15, SPHKAP, TSFM, MFF, NNT, MPST, MSRB3, PLGRKT, NDUFB5, HDHD3, PDHA2, ACACB, ACOT2, MRPS7, MISO1, MRPS34, SUCLA2, MICU3, COQ9, PMPCA, ATP5MF-PTCD1, PMAIP1, IMMT, ETFA, ACAD11, SARDH, MRPL50, ATPSCKMT, RIDA, ATP5MF, SLC25A20, MTIF2, PRODH2, CA5B, COX6B2, FAHD1, SCO2, CYCS, COMTD1, NT5DC3, COX7A2, DLD, PDK2, TMEM11, NSUN4, NDUFAF7, MPV17, TACO1, PDK3, PLSCR3, CYP27A1, PARS2, GFM1, MTHFD2, CLYBL, DHX30, PDP2, SUOX, LIPT1, DHRS1, ABCB7, TEFM, BAK1, TIMM8B, BCKDHA, ACADS, APEX1, LDHB, GOLPH3, PRSS35, GLYCTK, ATP5MK, RPUSD4, SLC25A25, TIMCC, HMGCL, ARMCX1, AURKAIP1, BDH1, MRPS14, MGME1, SLC25A35, NDUFB11, MRPL12, TST, ENDOG, NAXD, BCO2, GPAT2, PTCD1, ISCA2, PCCA, TMEM143, MTX1, SLC25A16, HADHA, DHODH, AHCYL1, BBC3, PXMP2, MTHFD1L, NDUFA6, MCUR1, MT-ND4L, GLYAT, CEP89, SND1, COX11, ARMCX6, LDHAL6B, PPOX, ABCB6, OCIAD1, NUDT6, PRKN, FXN, TOMM7, COX17, MRPL15, TMEM65, NIF3L1, MRPL34, MT-CO1, ALKBH7, ACADM, MRPL35, ME3, NDUFB8, HSPE1, HIBADH, RAB24, FASTKD2, SEPTIN4, UQCRQ, AK3, IDE, RDH14, FASTKD5, GSR, IDI1, LETM2, TMLHE, COX6A2, TRMT1, CA5A, BNIP3, MTCH2, NDUFC1, SLC25A26, SLC30A9, POLB, MRPL40, ATAD1, GDAP1, LIPT2, TIMM50, SLC25A47, MCCD1, SDSL, MIMS2, HSDL1, AK2, RPUSD3, TOMM70, BCS1L, SCP2, PUSL1, STOML2, SUCLG2, GFM2, HOGA1, ACAT1, RTL10, ACP6, MRPS27, NDUFV2, HARS2, PRDX6, OAT, LYPLA1, PTPMT1, ETFBKMT, ELAC2, MPC1, BAX, MRPL57, SLC25A11, PTGES2, CARS2, SHMT2, MT-ND4, OTC, ATP5F1C, NDUFB4, CAT, LYRM4, NSUN3, LDHD, TUFM, UCP3, GATD3, FAHD2A, SERAC1, CPT1C, ACSM5, DMAC2L, PRELID1, ACOT7, SFXN1, SAMM50, CBR4, TIMM13, MAVS, ISCA1, NDUFA13, TMEM205, DNAJC28, TXN2, SETD9, MRPL27, MPV17L, TIMM17B, MFN2, SLC25A19, MTERF4, DUT, DECR1, DHRS4, DHTKD1, ADHFE1, ECH1, MECR, MMUT, C5orf63, COA8, SLC25A12, NLN, NRDC, LIAS, NDUFS5, PRIMPOL, ATPAF1, ACOT11, CCDC127, RHOT2, NIPSNAP3A, THEM5, SUCLG1, PUS1, KYAT3, GLRX2, MICOS10, PYCR2, NDUFS1, COX4I1, CSKMT, CPT2, PTCD2, MRPS24, STARD7, SQOR, UQCRC1, CLPP, SMIM20, ECHS1, C2orf69, SMDT1, MRPL11, BID, MRPS21, AADAT, GADD45GIP1, ACSM4, MRPS17, ATP5F1A, TOMM5, UQCC2, NDUFS6, NME6, LYRM2, PRDX5, ARMCX2, MRPS23, CMC4, ECHDC3, ATP5ME, NFS1, ATP5PO, SLC25A37, SDHAF2, TFB2M, COX15, NDUFAF2, PEX11B, CYP11B1, PNKD, NDUFAF5, TOMM40, IVD, KMO, SLC25A13, MGST1, GPX4, PANK2, ACOT9, SIRT3, MCEE, ABCD1, UQCR10, OXSM, UCP2, ECHDC2, COMT, CRYZ, COA5, PPA2, NFU1, ACADSB, MRPL4, LRPPRC, HSDL2, MRPL1, GLOD4, SLC25A27, RCC1L, PC, MRPL46, TIMM21, ECI2, FAM185A, RARS2, GLUD2, ACSF2, DHRS7B, BAD, CPT1B, HSCB, FASN, NAXE, SIRT4, HCCS, CROT, DMGDH, OXA1L, PRELID3A, MRPL52, ATPAF2, GLS, MTX3, THNSL1, CISD1, PDSS1, HINT2, ACADVL, LAP3, SLC25A6, HAGH, ACSL1, SLC25A41, NDUFAF6, FASTKD1, ALDH9A1, DNAJC11, ATP23, UQCC4, MRPS6, ARF5, MALSU1, MRPL45, SLC25A10, DIABLO, SFXN4, ABCB10, SARS2, PRDX2, GRPEL2, PDF, MCCC1, ANTKMT, IDH3G, MTRES1, MT-ND5, RDH13, PHB2, SUGCT, GHITM, HSD17B10, GRPEL1, PRKACA, ANGEL2, SYNJ2BP, MMAB, NMNAT3, DDX28, NME4, ATP5MG, IMMP2L, HTATIP2, EARS2, COX20, CYP27B1, MICOS13, CYP11B2, TOP1MT, MRPL32, TRIT1, MRPL16, BOK, MMAA, HSD17B8, GATC, COX10, FDX1, BCL2L10, ACAD10, NDUFB10, POLDIP2, PYCR1, AASS, PDSS2, PDHX, DMAC1, USP30, ALAS1, PTCD3, MICU1, MRPL14, MYG1, LARS2, HEBP1, MCRIP2, DGUOK, NDUFA11, NDUFB3, MCCC2, SLC25A53, FDXR, MRPL58, GOT2, YBEY, MRPL49, COX8C, NIPSNAP3B, SSBP1, DNAJA3, COQ8B, CHCHD4, MARCHF5, C1QBP, NGRN, ALAS2, OXR1, DARS2, MT-CO2, ALDH7A1, AKR7A2, MAIP1, TIMM10B, NDUFA8, SNAP29, SUPV3L1, GATM, SPTLC2, FDPS, DLST, MRPL39, SLC25A44, BCL2A1, FTMT, TMEM186, CYC1, MTARC1, PCK2, COXFA4, OSGEPL1, CASP9, NDUFS8, BCL2L11, AGK, TIMM10, NDUFA10, MRRF, ALKBH1, COX7A2L, MRPL48, TMEM177, MAOB, MTIF3, NSUN2, SDR39U1, GFER, ACSS1, PAICS, PRDX4, CMPK2, MRPL36, SLC25A48, ADCK2, NDUFC2, OPA3, PRXL2A, MRPS11, SLC25A15, PDHB, ATP5IF1, PABPC5, CHPT1, GCDH, SURF1, PARL, DMPK, MRPL55, SLC25A31, ALDH1B1, SDHD, COQ5, SFXN2, MRM3, METTL8, HAO2, HINT1, MFN1, UCP1, ECSIT, MT-ND2, TMEM126B, GARS1, NUDT19, HADH, FH, GLS2, LYRM1, MRPS26, SLC25A32, ARMCX3, SLIRP, CHCHD1, COQ7, GTPBP6, COQ3, MIGA2, DNA2, TOMM20, TXNRD2, MCAT, MTO1, PMPCB, REXO2, ABCA9, QDPR, BCL2, ATP5PD, C6orf136, CCDC51, BCL2L13, SLC8B1, NUDT2, CPS1, BCKDK, MPC2, AMT, SLC25A3, ATP5PF, NDUFB9, COQ10A, MTCH1, MRPL37, TIMM17A, MT-ATP6, SLC25A38, CRY1, CYB5B, CPOX, ALDH18A1, FLAD1, IFI27, MRM1, NDUFAF1, AFG1L, MLYCD, MRPS16, ALDH1L2, MRPL47, MRPL42, SLC25A4, GCSH, ACSM2B, CMC2, UNG, COASY, PINK1, MPC1L, QTRT1, MSRB2, NDUFV3, DBI, ACCS, AK4, IDH2, SLC25A36, COQ10B, STX17, SOD2, COX7B2, NUDT8, MRPL17, OXLD1, CPT1A, KGD4, HINT3, PLD6, PPM1K, CKMT1A, ALDH6A1, NDUFAF3, MRPL21, ABHD10, SLC25A14, GTPBP10, RTN4IP1, ACACA, PICK1, MRPL3, GUK1, HSD17B4, HADHB, TRAP1, NEU4, LIG3, ME2, LETM1, RNASEH1, CHDH, LACTB2, ACSS3, TOMM22, SLC25A1, ADCY10, GPAM, TCAIM, SPATA19, SLC25A33, MTFMT, AARS2, MYO19, MRPL30, DCAKD, ISOC2, ADCK1, NIPSNAP2, MRM2, MT-ATP8, STAR, MRPS33, APOOL, TIMM44, SDHA, RMDN1, SPR, NDUFAF4, GUF1, UQCC1, TRUB2, ACLY, TOMM20L, MUL1, MRPL19, TFAM, CRLS1, PDK1, CHCHD7, TWNK, ACSF3, DLAT, PDE12, CMC1, AKAP10, APOO, NIPSNAP1, UQCRC2, PTRH2, CDK5RAP1, GRHPR, SLC25A46, MTFR1, SLC25A22, DBT, PDK4, DELE1, GLUD1, CISD3, MCL1, NDUFA9, FABP1, ATP5MC3, SLC25A39, ETFB, MRPL9, SMIM8, PRELID2, MTHFD2L, ETFRF1, OXCT1, HIBCH, MTFR2, CASP3, TAMM41, FASTKD3, FAM162A, ALDH2, TSPO, UQCR11, PTRH1, TXNRD1, VARS2, ACSL6, MTPAP, MTHFS, RBFA, DNM1L, OGG1, MRPL13, MRPL10, TRMT5, GLRX5, MIMS1, COQ6, PDHA1, STOM, STYXL1, NDUFAB1, SLC25A29, DHRS2, TOMM40L, ACSM1, ATP5F1D, MRPS25, AIFM1, SPIRE1, MRS2, ATP5F1E, MCUB, SLC25A24, DNAJC15, THG1L, SLC25A42, TRNT1, MRPL44, AGPAT4, MRPL22, MACROD1, THEM4, ACSM3, PYURF, COX14, PPTC7, VDAC2, CKMT2, ACOD1, PRELID3B, MTERF3, SLC25A34, NDUFB2, NTHL1, ABHD11, MRPL2, MRPL28, TMEM126A, HPDL, PPIF, PIF1, ECI1, SLC25A52, TMEM70, SDHAF3, MRPS35, KARS1, IBA57, VDAC3, DMAC2, TIMM8A, PGS1, NAGS, MTFR1L, AGPAT5, OCIAD2, VDAC1, MCU, MT-ND3, GSTZ1, HTRA2, TDRKH, TRMU, PISD, ERAL1, ATP5MC2, SLC25A21, LYRM7, AGXT2, ARL2, MRPS28, LYRM9, EFHD1, TIMM23, DCXR, NDUFB1, PDPR, MTRF1L, DGLUCY, PCBD2, MOCS1, SIRT5, CYP24A1, SPG7, EPHX2, AMACR, COA1, MTERF1, MIPEP, MUTYH, COX7A1, COA4, COA6, ACAD9, ABCD3, MT-ND1, GPX1, MRPL54, COX6B1, BPHL, TOMM6, EXD2, GPD2, PAM16, VWA8, ACAA1, NUDT5, MGST3, L2HGDH, ISCU, VPS13D, MTX2, RSAD1, ABCD2, COXFA4L3, DUS2, TOMM34, NDUFS7, LACTB, TMEM14C, BNIP3L, ALDH4A1, BOLA1, LYPLAL1, DNAJC19, BIK, MRPL41, ATAD3A, COX7C, ROMO1, AGMAT, DAP3, COX7B, PREPL

Column: mmc2.xlsx-Table_7c_human_MitoCarta3_0-Unnamed_14
Genes (1062): PRDX3, SLC25A36, UQCRC2, MMADHC, PMPCA, SQOR, COX17, MRPL19, NDUFA9, HIGD2A, CHDH, MRPS9, ACCS, TOMM22, GFM1, SLC25A35, SLC25A20, AGMAT, HTRA2, RECQL4, ERAL1, PIF1, SPR, DECR1, COX5A, MRPL14, TFAM, LARS2, LDHB, ETFRF1, SFXN2, GPX1, IDH3A, SIRT4, SELENOO, ATP5PD, MRPS14, PDHB, MISO1, MTARC2, SCP2, COQ8B, PMAIP1, VDAC3, DNAJC11, NARS2, COX6B1, SLC25A4, FAM162A, ATPAF2, COQ4, ACSL6, STOM, APOOL, COX16, NDUFV3, TRNT1, MIEF1, MRPL51, NDUFB1, MTFR2, ADHFE1, C2orf69, MRPS17, ALDH18A1, TIMM8B, LYPLA1, COA7, RFK, METTL5, ETFDH, MRPL24, CPS1, LIPT1, FDPS, FTMT, HPDL, FXN, METAP1D, CYP24A1, COA4, MTX1, ECHDC1, MRPL27, CBR3, PRDX6, CYP11B2, COA5, RDH14, ACSM2B, HOGA1, NDUFA12, BBC3, ATPAF1, MTHFD1L, DCAKD, PRIMPOL, CAT, RPUSD3, ETFB, APEX1, MRPS26, ACAD9, MICOS13, NDUFS7, MRPL10, MCRIP2, ABCB6, ISCU, QTRT1, GCDH, HTATIP2, MARS2, SIRT3, CYP11B1, COMT, TSPO, MRPL41, DGLUCY, UQCRH, SLC25A38, CSKMT, APOO, ATP5MC3, DGUOK, IDH3B, NAXD, NUDT19, CYB5B, GLS, TARS2, ELAC2, YARS2, BCKDK, MMAB, DNAJC4, FASTKD4, PRDX4, AGPAT4, MRPL17, SDSL, NDUFC1, NSUN3, RAB24, HARS2, CLYBL, NDUFB3, ALDH6A1, MTERF4, SLC25A40, NDUFS6, NUDT13, TRUB2, MRPL40, SLC25A27, BCL2L1, NDUFA8, HMGCL, ALKBH7, WARS2, TMLHE, SLC25A12, ETFA, GLDC, ENDOG, MGST3, COQ7, CHCHD4, ATAD3A, MTERF3, TEFM, SDHC, CCDC90B, DNAJC30, MTPAP, ALAS1, HSD17B4, STAR, TRMT5, OAT, TIMMDC1, UQCRQ, LACTB, PUSL1, COX6C, CLPP, FDX2, MTRF1L, ALDH4A1, BCS1L, METTL17, MRPL49, LYRM2, COX4I2, MRPS18A, SPIRE1, FASTKD3, HSPD1, NME3, MRPS25, DMAC2, HINT3, YBEY, ALDH7A1, MRPL2, AKAP1, MPC2, MRPL38, CS, RTN4IP1, PDHA2, SUPV3L1, ATP5F1A, RAB5IF, QRSL1, FH, VWA8, PTRH2, ATP5MC1, CMC4, STYXL1, UCP3, NUDT5, MTIF3, DNLZ, SUCLG1, IVD, PCBD2, UQCRC1, NSUN2, EPHX2, PTGES2, PC, MRPL44, NDUFS8, BAX, SLC25A47, HAGH, PNKD, NDUFAF5, SLC25A28, MICU1, VDAC2, C5orf63, ACAT1, ADCY10, PDP2, MTFR1, MRPL46, NUDT9, ACOT13, ACP6, TUFM, ATP5PF, NFS1, RMND1, CASP3, COX14, MCL1, TMEM70, LETM1, COQ6, POLG2, MRPS28, IMMT, COX7B, FECH, OXSM, TIMCC, PDP1, PRELID2, DBI, MIX23, PTCD2, MDH2, NSUN4, ACLY, GFM2, NDUFS2, PPM1K, MRPL11, TIMM13, TIMM44, ALDH1L1, FOXRED1, METTL8, TMEM11, ECI2, TMEM143, ARMCX1, MRPS15, HDHD3, MRPS23, MRPL57, FPGS, PXMP2, MRPL35, PICK1, TOMM40, TMEM126A, SFXN3, SLC25A18, CKMT2, PHB1, MOCS1, COXFA4L3, GDAP1, MRPS33, TIMM8A, PLGRKT, TST, ALKBH1, AK3, HIBADH, HDHD5, PIGBOS1, SLC25A31, PRELID3B, MRPL34, BCL2L2, GLUD1, SLC25A29, GTPBP10, GCSH, ABCA9, MPV17L2, TFB2M, MTG2, TIMM9, LETMD1, AURKAIP1, ASPNAT, MRM2, GPT2, LYRM7, RNASEH1, GFER, MRPL42, ALDH1L2, SFXN1, ABHD11, MRPS21, ARMCX3, PRXL2A, ACSM3, CROT, TXNRD1, ATP5F1C, SARDH, SLC25A15, MRPL30, MRPS35, CARS2, OPA3, CPT1C, SPATA19, ACOD1, ACSM1, GOLPH3, LAP3, MTFR1L, HIBCH, SDHAF2, MTERF1, SOD1, NDUFB8, ACSM5, ABCB8, MCCC1, NDUFAF1, ATP5F1D, TDRKH, MRPS2, ACSM2A, SCO1, GUK1, MRPL22, SDR39U1, TIMM21, DHTKD1, SHMT2, LIAS, IDH3G, RMDN3, COQ3, NDUFAF7, CISD1, LYPLAL1, PCCA, OGDHL, MRPL36, PDE2A, RHOT2, SLC25A22, YME1L1, AHCYL1, ACADM, LDHD, DUS2, MICU2, PTGR3, GRHPR, SLC25A46, MRPL1, MIPEP, PYCR2, NDUFAB1, COX7A2, MTRES1, ACO2, MFF, SETD9, DMAC2L, NDUFB6, RCC1L, AK2, PRDX2, MTG1, TOMM5, SLC25A1, CHCHD1, TOMM20L, SLC25A10, ECI1, NDUFB5, SERAC1, DTYMK, PLPBP, FTH1, PNPLA8, ATP5MK, BAD, LRPPRC, ACAD8, C8orf82, SAMM50, MRPL15, CMPK2, MTIF2, SLC25A23, TWNK, PISD, HADH, LIPT2, DIABLO, YRDC, TCAIM, ANGEL2, GPAM, CA5A, ACAD10, SLC8B1, MACROD1, MRPL12, OGG1, MRPS31, DNA2, ACOT9, ATP5F1E, RPIA, NBR1, LYRM1, PDF, SPG7, ACSF2, GPAT2, MRPL50, PXMP4, FARS2, CEP89, AASS, SND1, BOK, FIS1, MRPL13, BCL2, MCUB, MTCH1, DAP3, MPST, ECSIT, COX11, MRPS5, SUCLG2, SMIM20, NGRN, GATB, GTPBP3, HMGCS2, MYG1, AKR7A2, NDUFAF2, DCXR, NME4, SLC25A16, ECHDC2, COX5B, OPA1, POLRMT, ACOT2, PUS1, FASTKD5, ACSF3, SLC25A19, CHCHD7, GARS1, RPUSD4, ACADL, ATAD3B, TFB1M, CBR4, GCAT, ACSL1, SLC25A52, COX4I1, ABCD3, OCIAD2, AGXT2, TRIAP1, MGARP, CHCHD2, SDHD, HSD17B10, ETFBKMT, HCCS, DLD, TIMM10B, MRPS6, ALDH2, SPRYD4, SEPTIN4, TIMM10, TOMM20, TAFAZZIN, SDHAF3, SLC25A25, MALSU1, MIMS1, GLS2, NIT1, FASTKD2, GATC, IARS2, ARMCX6, ACADSB, CMC2, MICOS10, CRAT, GLYCTK, HEBP1, GLYAT, IBA57, MFN2, PANK2, FKBP10, ADCK1, TRMT1, MRPS10, PRSS35, NDUFA1, TRMT10C, HAO2, ALDH9A1, VPS13D, PDK3, COX6A2, ACADS, TIMM17B, MAIP1, PRELID1, COASY, BCL2L13, MRS2, AKR1B10, NUDT6, COQ2, ARMCX2, SFXN5, GRPEL1, NNT, NIPSNAP1, ABCD2, SLC25A32, COQ10A, ME2, NDUFAF4, STOML2, NDUFA5, NADK2, GOT2, TIMM17A, RHOT1, POLG, AGXT, SLC25A37, MRPL16, MRPL47, KARS1, NDUFB4, TOP1MT, MAVS, MIGA1, OXNAD1, SUCLA2, OMA1, FUNDC1, CPT1B, MRPL48, THEM4, MRPL20, PYCR1, TACO1, PARK7, ISCA2, DARS2, PET117, SDHA, MTO1, NLRX1, COQ10B, ATP5ME, OSGEPL1, ACOT7, PDSS2, MCAT, LIG3, GSR, MTX3, ANTKMT, FDX1, MCUR1, C1QBP, PTCD1, ALDH5A1, COQ9, PCCB, TMEM65, BPHL, GATM, QDPR, LETM2, SLC25A53, SDHB, MRPS7, TXN2, FAHD2A, COA6, SFXN4, PTRH1, CYB5R3, ISCA1, GTPBP6, METTL4, COX7C, ACOT11, FBXL4, NAXE, NAGS, PDK4, CHCHD5, PDK2, ALDH1B1, STARD7, PITRM1, MRRF, COX20, POLB, MRPL18, AKAP10, BOLA1, SERHL2, ACSS3, EXOG, OGDH, PRKN, ALDH3A2, CHPT1, MRPS27, BID, PINK1, MTHFD2L, FAHD1, HADHA, MLYCD, MRM3, MRPS16, GPD2, CCDC51, AUH, UQCRB, RMDN1, CKMT1B, DLAT, COX18, DMAC1, PPIF, CYP27A1, COX19, PYURF, PMPCB, MUL1, SDHAF1, SLC25A30, SPTLC2, AK4, FKBP8, CRY1, AARS2, COX6A1, ATP5MF, PRELID3A, NDUFB2, MRPL58, PGS1, COA8, EHHADH, ROMO1, KYAT3, MPC1, HADHB, SLC25A33, PABPC5, DNAJC15, ARG2, ABHD10, SIRT5, HINT1, CASP9, RARS2, NDUFV2, SLC25A11, GADD45GIP1, GLRX5, ALAS2, FLAD1, COQ5, PDSS1, AIFM3, BAK1, EARS2, KMO, MFN1, SLC25A51, LDHAL6B, PPA2, SPHKAP, GPX4, PGAM5, FASTKD1, COX8A, ISOC2, MRPL52, BCL2L10, SLC25A42, HINT2, UCP1, MCU, UNG, LONP1, PRDX5, ETHE1, NLN, FASTK, UQCR10, DHX30, GLOD4, SLC25A6, PDHX, GATD3, COX7A1, GRPEL2, SMIM8, PRODH, MTX2, CASP8, TMEM126B, SLC25A44, SLC25A45, PARS2, SLC25A14, BCO2, OTC, MTFMT, ATP5MG, HSDL1, NIT2, NTHL1, AIFM2, LACTB2, SPHK2, UCP2, DUT, CYC1, COX10, FHIT, ACSM4, TOMM34, TSTD1, MRPS34, PPTC7, POLDIP2, NDUFAF6, LYRM9, SPATA20, MRPS22, DHRS7B, TRMT61B, ME3, GLRX2, FDXR, THNSL1, MRPL4, AFG1L, TMEM186, PAICS, PRODH2, BIK, IDI1, TIMM23, MSRB3, DBT, IMMP2L, SLIRP, TSFM, PHB2, HSPA9, MTRFR, NT5DC3, L2HGDH, BOLA3, THEM5, DELE1, ADCK2, SLC25A39, TOMM70, OSBPL1A, LYRM4, EXD2, MRPL37, MRPL55, VDAC1, SYNJ2BP, MCEE, NME6, SLC25A34, TXNRD2, NDUFB11, ECHS1, MPV17, MTARC1, UQCRFS1, MPC1L, MTFP1, C15orf61, DLST, FAM185A, OXR1, PDE12, MIGA2, SCO2, NIPSNAP2, PET100, RBFA, STX17, AADAT, NDUFA7, MRPL54, OCIAD1, NMNAT3, NDUFA2, BNIP3, TTC19, SLC25A41, GSTZ1, MRPS18C, NDUFB7, MSRB2, NIPSNAP3A, DNAJC19, MICU3, ACACB, UQCC4, IDH2, MECR, ACAA2, PNPT1, IMMP1L, HSDL2, DNM1L, ACAD11, CKMT1A, NUDT2, GUF1, RSAD1, MAOA, HSPE1, COXFA4, FABP1, SDHAF4, OXA1L, MMAA, MRPL3, HSCB, NDUFV1, AMT, AFG3L2, ACAA1, SUGCT, MRPL53, NFU1, RTL10, CMC1, SLC25A13, MUTYH, POLQ, ABCD1, ARL2, ATP5MJ, MTRF1, NDUFAF8, MMUT, TOMM6, MTHFD2, PREPL, COX15, COA3, MARCHF5, SUOX, RIDA, COX7B2, HTD2, ATP5MF-PTCD1, GSTK1, SLC25A21, METTL15, NDUFB10, CYCS, AIFM1, TOMM40L, TMEM205, CHCHD6, COX6B2, CCDC127, BCKDHA, ATP5PO, MGST1, ATP5MC2, PHYH, THG1L, UQCC2, SLC25A43, CYP27B1, XPNPEP3, CA5B, MRPS24, OXLD1, NDUFS5, FUNDC2, HEMK1, NDUFA13, NDUFC2, SLC30A9, PPOX, TOMM7, AMACR, DHRS2, IDE, BCL2L11, CPT1A, ABCB10, USP30, NIF3L1, MRPL32, NT5DC2, PDHA1, OXCT1, DHODH, DMGDH, TIMM29, ATP5PB, TIMM50, CPOX, FMC1, UQCC1, NRDC, DMPK, MRPL39, EFHD1, TRMU, CLPX, CRYZ, ATPSCKMT, HIGD1A, GHITM, PNPO, ARF5, NUDT8, MTERF2, DDX28, PLD6, COQ8A, COX7A2L, ECHDC3, MRPL28, MRPL21, NIPSNAP3B, NOCT, ACSS1, CPT2, TRAP1, NUBPL, PDPR, NT5M, PTCD3, NDUFAF3, FASN, TK2, ABCB7, ACADVL, MRPL43, TRIT1, PDK1, BNIP3L, MGME1, UQCR11, COMTD1, MIMS2, NDUFA10, CDK5RAP1, UQCC3, ABAT, NDUFS4, TMEM177, BLOC1S1, CRLS1, COA1, MRPS30, BCL2A1, OXCT2, SNAP29, ATP5F1B, NDUFB9, BCKDHB, TRMT2B, SLC25A3, SLC25A48, NOA1, PEX11B, CHCHD3, MRPS11, MRPL33, REXO2, GRSF1, PRORP, SLC25A5, BCAT2, D2HGDH, MAOB, MTHFS, NDUFA11, CLPB, MRPL9
